Paper: PMC6534547
Gene lists read by software from the paper's tables and supplementary files (Rummagene). Names were converted to human gene symbols, whatever the organism studied; row order is not kept.

Column: 41598_2019_44302_MOESM4_ESM.xlsx-Fold_Change-Supplementary_Table_3_Fold_Change_in_response_to_LPS
Caption: majority of transcriptional changes are predicted to originate from monocytes and DCs (Supplementary Fig. **3**)  Supplementary Table 3
Genes (16): CCL2, CXCL10, CXCL11, CXCL9, EGF, FGF2, HGF, IL10, IL15, IL17A, IL2, IL4, IL5, IL6, MIF, TNF
